Paper: PMC7868027
Source: Rummagene, which extracts columns of genes from supplementary tables. Genes are given as human symbols even where the study used another organism, and not in the table's order.

Column: 12935_2021_Article_1794.nxml--Gene
Caption: Table 1. A total of 683 records were found using the PPI analysis, containing **2**  Stem cell marker related proteinsCD63TMEM17MCM2CAV1GLIS2CDC20LATS2ANGPT2ECSITNOB1FGF2
Genes (11): CDC20, CD63, GLIS2, ECSIT, TMEM17, NOB1, ANGPT2, LATS2, FGF2, CAV1, MCM2
